Paper: PMC10097911 (part 3 of 4)
Source: Rummagene, which extracts columns of genes from supplementary tables. Genes are given as human symbols even where the study used another organism, and not in the table's order.

Column: Table1.XLSX-DGE_S_cytes-RoundStds-Genes
Caption: Click here for additional data file
Genes (1483): ALLC, UBL4B, ODAD4, CEP128, IQCF1, GABPB1, WWTR1, CRIPT, PDE1A, ERGIC3, TEX47, SPATA25, MXD1, UTP18, GK2, RNF4, RPL18A, ERICH3, MORF4L1, VRK3, CATSPERQ, POMGNT1, CDR2, PRKAR2A, LMNTD1, DSCC1, NECAB3, EPCAM, CMC2, GRAMD1C, IVNS1ABP, ARPC1B, PPEF1, EIF4E, SURF4, CCDC34, MS4A5, TRMT1, SPARC, INPP5E, XRN2, NIPSNAP3A, TSSK4, TTC12, TNFAIP2, FAM174A, MTOR, CTSD, TIMM17A, RPL4, WDR54, SCAMP2, LY6G6C, COMT, PHACTR1, SPATA45, SRPK2, STAP2, CHCHD10, RBBP6, GM2A, LYAR, ARHGDIA, DEUP1, CACNB1, ARMC2, ASB1, EIF3D, SERPINF1, FRAT1, STRBP, ATXN2, GPX1, GATAD2A, NIT1, SLC35A3, ZNF496, SH2D6, SPATA31F3, NR6A1, HSPA9, BPIFA3, SAMD4A, SIPA1L1, HMGCS2, CDK5RAP2, CCDC28A, MRPL32, PFDN1, CCDC116, NXF1, TPP2, NDUFS4, EID3, RPS10, AKIRIN2, ATXN7L3B, CFAP65, CSDE1, CCT3, PPP1R10, DNAJC21, SLC71A1, ATE1, PEX3, FSCB, DLEC1, SMC5, DRC3, APOE, NEMP1, TMCC1, FTH1, UQCRH, CFAP221, FTMT, CAST, WDR18, SCLT1, SWI5, DAZAP1, LYZL1, EIF3C, SGMS2, BAIAP2, MGARP, MEX3D, TMSB4X, SBDS, BAG3, SATL1, GALNTL5, RALGPS1, ADAM20, UBE2B, CCIN, INPP1, CST3, LNPK, COX20, CEP350, COX6B1, HOMEZ, MTA1, OXSM, NASP, SEC13, ADGB, CAPZA3, SOD1, AMMECR1L, DNAJB8, H2AJ, SYCP1, ANAPC11, RACK1, ENKD1, CPT2, ZMYND15, AQP9, BECN1, EFCAB5, RP9, RMND5A, CIP2A, MNT, TEKT1, RPS20, TFG, ARPP19, TRIR, IDE, STX17, RPLP0, SYCE1L, CTAG2, CCDC183, PMIS2, FOXM1, TIMP2, DNAH3, BRSK2, EXOC2, PRDX6, TOGARAM1, TEX36, KLF5, SMOC2, LRRC41, SRPRB, UBXN4, ADAM2, CYB5D2, WDR26, ASRGL1, FGL2, GBF1, RBBP7, EEF2, PDCD5, LMBR1L, AIMP1, DPEP3, CCDC38, TIMM10B, MT-ND1, CFAP157, RAB3IP, MAP2K7, TBCB, SPAM1, DMRTB1, EMC6, GATAD1, TTLL4, STAT4, NAXE, SYNRG, EAPP, RFK, NDUFAF8, RIT1, RIOK3, EPB41L3, MCAT, NAA15, WDR64, TMCO2, ELL2, TBCA, ANKRD12, ATP10A, SPTSSA, CXXC5, CLPX, RORA, HUNK, ZNRF4, TRAM1, DUSP18, GABARAP, RASEF, GTF2F1, CSNK1D, DCUN1D1, KPNA4, ARPC1A, LCN2, EMP3, MCCC2, PMPCA, MGST1, SNRPC, WDR1, BRCA2, AHCTF1, SORD, CAPZB, PLPP1, GRINA, UBE2W, MICAL2, IQGAP1, CPEB4, INTS13, EIF3E, GSN, UBE3A, SLC25A39, NBN, ARC, HSD3B1, MT-ND2, WASHC3, GSTA4, SPATA18, MTF1, AGPAT2, DCN, TMEM59, MROH9, CCNB2, DPH3, ARL4A, TINF2, DTYMK, PPP1R14B, CSNK2A2IP, RETREG2, COX8C, SENP6, RPL10L, CORO2A, SDF4, PUM1, KIZ, DLGAP4, AURKAIP1, TMBIM6, RNF41, FAM24A, WWP1, IQCM, ADAM18, SLC22A14, SF1, SDC2, RTN3, RPS3, ARID2, SOFU1, DNAJC7, YIF1A, GGNBP2, PFN1, NDUFAF3, LTBP4, LRRC47, PACSIN2, GARIN5A, CFL1, OSBPL9, QRICH1, IFT74, PSMB4, TTC24, CIMIP4, BOLA3, SSRP1, MATR3, PRKAR1A, DCAF15, MRPL12, EFHB, USP42, LENG8, SRP19, RPS5, UBE2J1, FYB1, SLC25A5, STX2, CDC20, GSTM2, AMN1, OSBPL10, EIF2B4, SPATC1L, HASPIN, SRGN, ECH1, DGAT2, PRRC2A, NDUFS7, GNB2, RBL2, CYP17A1, RDH11, ACYP1, TMEM247, SLC25A41, PROM1, GAMT, FAM47C, HSPBAP1, UGP2, SPATA4, PPA2, RPS14, CCNB1, MARCHF11, USP8, DYDC2, ZNF423, ERCC8, ETF1, BRD2, PRM1, ISCA1, ATAD2, PCOLCE, N4BP2L2, CALR, KASH5, ALDH3B2, CYP11A1, SPATA9, SFMBT1, HSF2, SPOUT1, TOPORS, UBAC2, HINT1, NOL4L, ZC3H14, LRRIQ3, SFPQ, TRIM39, ASNS, FBXO36, TMSB15A, AHCYL1, MSL1, DARS1, CRELD2, GPD2, ECT2, NKAPL, DNAJC10, NFU1, NPB, CCDC33, COX6C, RIMKLB, LY6E, PLA2G10, NUP205, TMEM217, ALDH1A2, FAM170A, LYZL4, TBC1D19, CCDC169, CLK3, ASB8, TMC7, SARAF, TEX38, DHX40, ST8SIA3, CTSB, IMPA1, CCDC187, PGRMC1, NTPCR, DENND6B, MAPK6, TRPM6, ZRANB1, ATP5PO, SUDS3, KDM5B, TPM3, UBR4, ATP5F1B, FAM24B, SRP9, ITM2B, RBM18, STK35, SPEN, CPSF4L, ATXN2L, COQ10B, MKRN2, RNF133, TES, DIS3, LRP8, FLACC1, DYRK1B, TUBA4A, NDUFB6, UQCRFS1, DIP2B, POLD3, UFC1, CABS1, USP2, AP3S1, SLC38A9, SRP72, SLX4, EWSR1, ELOC, SMC1B, RNF187, LRRCC1, YWHAQ, ERICH6, GRIP1, CLPB, TAF6L, SLTM, BET1, TBC1D23, MFAP3L, ZPBP, ISG20, RSPRY1, ABCF1, PGLS, CCNK, NOL8, RHNO1, IGFBP6, ANKEF1, ANXA3, CWC15, MICAL3, TTC16, STK11, CCDC91, REXO2, DNAJC4, MAP10, CTSL, NME7, DRAM1, HADHA, NXT1, ARID3B, EIF4H, DYRK2, UBA52, HSPH1, CLBA1, QRICH2, EIF1, G6PC3, SCAPER, PRKACA, CCDC62, FCF1, UBE2U, CATSPERH, CCS, PPP2R5C, KIFC3, CSNK2A2, PAFAH1B2, TEX15, RD3, KCTD13, ANXA2, VARS1, HMGCS1, DNM2, TLE5, AQP7, LEMD1, PPP1R7, CRISP2, ACE, IFT22, ANXA5, PIP5K1A, NF2, KDM1A, BRF2, DRC5, SPATA46, FAM229B, IDH3B, NME5, PGP, ZBTB3, TIPIN, FAM20A, STARD9, PSMD13, TMEM176A, SUCO, LYZL6, GLT8D1, SMG7, EFCAB10, PKIB, TUBA8, UPK3BL1, TM9SF3, KLHL10, JMJD6, LRRC72, PPHLN1, MAN2A1, ACSL6, PDZK1IP1, ATXN1L, HSP90AA1, ZNF318, PRSS54, FBXO6, GNPDA2, RNF14, SPRYD7, CHD5, MXRA8, CANX, DNAJC9, ACTL7B, SAXO1, ITSN1, MT-ND4, HNRNPA0, RHBDD3, IGFBP7, ACR, WAPL, DNAJC2, DNAJC5G, DNAAF3, RANBP9, AK2, TSC22D1, RAN, CCDC93, GGN, IP6K1, RWDD4, EIF4G1, DCUN1D5, FOXJ1, PDP1, G2E3, ADGRL3, CARHSP1, YBX1, ARMC3, HOXA4, ITFG1, CETN1, UBN2, PRKCD, RBMXL2, OGA, DNMT3L, SRP14, HEPACAM, INAVA, CDC42SE1, EPRS1, XPO6, DRAP1, CHKA, GLUL, RCBTB2, ERLN, LRRC52, MED10, SOX5, ZDHHC11, SAXO2, FAM3D, UPF3B, FAM184A, PPIL6, UBXN1, DNAAF19, UBE2M, CCER1, MAP2K2, LDHC, CGNL1, ALKBH3, TEX22, AARD, PJA2, GADD45GIP1, SNAP23, ASB15, PCCB, PIAS4, MTARC2, SDAD1, TRIM69, GNPAT, CCAR1, BRI3BP, ZSCAN12, RFTN2, CYTH2, TBPL1, WDR89, PTPDC1, SMCP, ABHD2, PPP2R2B, HSPA4, SGSM3, ATG7, SCARB1, RIBC1, CCT2, RPS26, PAQR9, NUDCD2, PAPOLB, SBNO1, MEIG1, KIF2A, MAP4K1, MXD4, PDAP1, POLK, PLTP, ISYNA1, PDILT, ATXN7L1, GTSF1L, RMND1, CITED1, CYLC1, IZUMO2, PHB2, EIF5A, HNRNPR, REX1BD, PRPSAP1, ANGEL1, KCNU1, NEDD8, SETX, NRGN, NDUFA8, NDUFA9, FAM50B, RALGPS2, EIF5B, SRSF2, MBD3L1, GARIN3, SPACA3, AKR1A1, PINK1, FAM81B, ADAMTS5, TEX2, TACC3, MTREX, AKAP3, LANCL2, CCDC150, CLU, CLASRP, DLG2, SSH2, ZRANB2, EIF3H, CAPRIN1, TTC23L, RHOT1, HSP90B1, RBMS1, VSIG1, ATP5PB, ATP5MC3, HSPA5, DCAF10, ABHD18, HERC4, ELOF1, PDE1C, SMIM24, VPS28, PPP3CC, RPS18, RNASEH2A, ZSWIM2, SMC3, DBF4, MRTO4, CD81, ARFGAP3, FTO, KLF4, NCOR1, TSPAN6, FAM186A, TXNRD3, INTS10, TEX29, MESP1, CTDP1, NLRP14, IRAK1BP1, UBE2J2, VPS50, RNF19B, ARMH2, VGLL3, TCFL5, NUP214, LUZP1, ABHD16B, HACD1, USP50, FAM193A, GIT1, CHCHD3, MRPS15, HTRA3, PABPC1, PLB1, KNOP1, COX17, MIA3, NUP35, ACAT1, SNRNP27, PLCZ1, PRDX5, PXT1, EFCAB9, AIF1, SRF, ATAT1, MRPS11, ANKRD36, NOXRED1, MTBP, XPNPEP1, DCLK1, BBOF1, ZMYND12, SPMIP10, HABP4, GALNTL6, BSDC1, ALDOA, PCBP1, NT5C3B, HNRNPLL, PENK, SOX30, TTC7A, SPAG16, TMEM243, TNP1, DONSON, TEX9, PARK7, XPR1, CEP164, NT5C, OTUD4, CHCHD2, FDFT1, ZMIZ2, ARF4, CATSPER2, WNK1, ARIH2, NUP133, ROGDI, MALSU1, SPO11, ZHX3, CCT4, LAP3, TPI1, GLRX2, ARL6IP6, CYLC2, ATP5PF, ACAA2, TXNIP, MED13, NHERF1, PRMT7, SF3B4, SLC36A3, GMFB, CATSPER3, CUX1, BMERB1, PFN4, TSACC, CTDNEP1, LIMK2, STYXL1, IFT57, PPP3R2, BTBD1, MDM2, CERK, ZFTRAF1, SLC31A2, PAXIP1, SPINK2, SLX1B, HERPUD2, DCUN1D4, PPP1R12C, AGTPBP1, AP2A1, TMEM131L, ATXN10, MED8, SELENOW, ADAM30, SUCLA2, SLC9A1, NPTN, MFSD12, HNRNPD, PTGDS, WDR53, DDX5, MPI, TOLLIP, NUB1, ACTR10, ODF2L, MYO5B, SAP30BP, CDC37, SPATA19, GSTM1, SGMS1, PPM1B, SLC10A2, FBXL13, CRLS1, BEST1, CCDC6, RPS21, GPR137, NT5C2, NACA, SERPING1, EIF4E2, NGLY1, PDXDC1, DCST1, VCAM1, ITGA1, ACTRT3, AGTRAP, PAN3, GSTT4, RSPH9, UBB, GNA13, KATNAL2, SNRNP70, SHCBP1L, PPP4R1, CDC14B, RFFL, CATSPERZ, HNRNPK, M1AP, LMNB2, KCNAB2, COPZ1, SPESP1, CHL1, ACRV1, ANKRD49, RAB14, NDUFB7, BOD1, SELENOK, SUN5, METAP2, PIH1D2, MROH8, YPEL5, COX7A2L, RPS9, KREMEN1, SAMD4B, H2AZ2, CRIP2, ATXN3, PLA2G2C, PRSS37, ORMDL3, NDUFAF7, MROH5, PUDP, WDR27, BAG1, LURAP1, PPP1R2, NSUN6, CCDC184, PSIP1, DDX21, PTP4A2, SMARCA2, FKBP4, KLHDC2, DHRS1, SNX3, NMNAT3, HIGD2A, WDTC1, BRDT, DRC11L, CDKN2AIP, PEDS1, IQANK1, IFT140, TAF11, IFT20, PATJ, PPIL2, ANKRD28, TDRKH, FAM135A, TJP2, GOT1L1, SUGT1, MIPEP, RNF151, MAP1LC3A, FXYD1, CRAT, ARRDC5, PAFAH1B1, RAB31, SLC3A2, CSPP1, RC3H1, RPGRIP1, SLC26A8, SLC35A5, ECSIT, CAMK4, TMEM60, COX6B2, SDHA, UTP4, KCTD16, CCDC89, CST8, ACTR8, RNF220, TUBA1A, GNAS, OPLAH, PSMD4, ZDHHC5, SNX13, HEXA, COL22A1, BBX, RNF185, CDC16, PLCD4, GNB1, MACROD2, SLC25A46, APOBEC4, UBE2D3, RALGDS, DOT1L, KIF9, CFAP161, DDHD1, FDX1, COA8, HADH, HSP90AB1, PSD3, RUNDC3A, SELENOP, CDC42, CREB3L4, EEF1B2, DRC8, TIMM8B, RFX3, TNP2, DDIT3, PRSS55, SLC9C1, CLIP1, LEO1, PLPP6, ITGAD, PURB, SPHKAP, HK1, PITPNM2, EFCAB6, KIF2C, TFB1M, ABHD17A, SKIC2, PIGF, SLCO3A1, CIMAP1A, COX6A1, CLDND2, DPY30, ATF2, DUSP4, SPATA1, PLEC, BTG1, IQCF6, CLPTM1, ALDH2, SEC11C, ROPN1L, RPS11, IQCF3, GSK3B, RNF24, EEF1A1, SQLE, ACTL7A, AMN, CEP112, AK8, PRXL2A, CDKL3, ELOVL2, EIF4A1, CPEB3, PDZD9, CPTP, TMEM120A, GPAT3, POM121L12, PIGQ, DDX25, RNF34, MIEN1, HEMGN, ADARB1, HAUS4, NDUFB4, SUN1, OST4, PKN2, SPANXN4, PAPOLA, FAM170B, APOH, PDCL2, FAM3B, SETD3, TTLL9, USP1, TRIP4, CALR3, ID3, SON, SRA1, MROH2A, MRPL24, ALDH1A1, RAB5IF, BANF2, GFRA2, POLL, FSIP2, SLC25A35, KANSL1L, ANKRD54, FAM8A1, ING1, KLHDC3, ASF1B, CLIP4, ACSL1, ENTR1, LIN7C, CFAP52, DUSP22, TEKT5, VHL, GOLPH3, TMEM144, YME1L1, DNAJC18, VIM, NDUFB8, TOMM7, FAM217A, SCP2D1, EXOSC5, SAR1A, ATP5F1A, DNAJA4, VWA3A, WDR70, GLT1D1, TBP, PHF10, SNX1, TTC4, DAZAP2, FAM13B, TAS1R1, CATSPERT, RTF1, ANKRD53, VWA5B1, KIF2B, HNRNPAB, ICA1, GHITM, CDC25A, HNRNPU, STK36, TUBA1C, PPP3CA, PNMA8B, WDR31, KLF2, RSRC2, HIPK1, RBM4B, PNKD, CCDC185, GABARAPL1, OXCT1, TTLL13, FAM228A, MAS1, OSBP2, IQCE, MMEL1, SCCPDH, SEC24B, SSX2IP, ARFRP1, PGAP2, NQO2, TNKS, ATP1A4, COMMD1, ZFP37, SPINT2, SYMPK, RPS8, OSCP1, MAPK1IP1L, PTMS, MLLT11, GALNT3, SPAG17, POMT2, GINS4, ASCC1, ATP5F1C, FAM187B, CLINT1, SEM1, CENPM, CFAP126, MRPL1, TIPRL, RSBN1, MAGED1, AKAP4, RPS19, IQCK, BPI, PDIA3, ZMYM4, DDX49, FUCA1, TXNDC2, TLN2, PPP4R2, FADS2, PEX5L, PRKG1, AMER2, CPA6, GATM, PPP1R16A, RPL13, ATPAF2, EFCAB12, MYL12A, PLXDC1, EPHX1, COX5A, PHOSPHO2, NFATC2IP, MOCS3, GFER, CCDC175, USP7, RPL8, AP3B1, TTC21A, HRAS, CHN1, ELP5, IER3IP1, MTMR9, URI1, UCHL3, RNF19A, FAM227B, BRD3, MNMIP1, RAB1B, FBP1, ABHD4, DNAH8, UQCR10, WFDC3, BAG5, PRPF40A, KRTCAP2, MBD2, DST, STRADA, SNU13, BTBD10, MRPS26, SPATA32, CETN3, POMT1, SERINC3, CSTL1, RCC1, LRIF1, SERTAD2, GRTP1, LANCL1, MRPL13, ATP5MC1, CDHR4, DYNC2I1, UTP14A, ACTB, SSNA1, ROPN1, WWC2, FCMR, CST9, MCTS2, LMF1, PRR27, BTBD9, PLA2G7, RBM27, SIN3B, CHRAC1, TOMM20L, LDHB, H4C1, CFAP184, NSMAF, COL1A2, APRT, EXOC3, GPBP1L1, USP47, CEP43, DYRK4, TUBB6, ORMDL2, AREL1, MLEC, GARIN4, SLC30A4, DDIAS, DPF3, CCDC50, ACTG2, CLN6, FBXO46, MRPS12, WDR62, IGF1, APOC1, HMGN1, NME6, SMAP1, PAIP2, CPEB2, PJA1, ACSBG1, CSE1L, CCDC81, SPMIP7, PLAAT1, TCEA2, POLDIP3, CEP63, TENT5D, NUTM1, STPG4, CEP57L1, MAP4, PSMA6, ADIPOR1, PCF11, POLR1H, PASK, ATP5MF, OCIAD1, CFAP97D1, YPEL1, BAP1, CHN2, CLPTM1L, TMEM81, POLB, MRPL43, GNAI2, RAB5C, COA5, AARS1, NUBP2, PSMC5, MSI2, NDFIP1, PSMA5, TMEM190, AASDHPPT, TBATA, RBBP4, STK33, SOX6, RPS15, PAQR5, ARHGAP29, TSLIG3A, USP44, LRRC46, NIBAN1, FABP3, SNCAIP, LRP5, TMEFF1, DKKL1, TBC1D21, DUSP3, SNW1, SPCS1, SLC16A7, TERF1, APPBP2, NRM, WDR38, CMSS1, COX5B, UBR5, DHX32, CDC34, PDZK1, TTBK2, CEP95, NUP153, RB1CC1, ITSN2, ODC1, TMEM184C, SPARCL1, MARCHF2, SPATA17, NDUFS2, AGT, BIRC5, DYRK3, GDAP2, PABIR3, WDR37, LYPD4, SPAG8, CSRNP1, PHPT1, GPBP1, ADTRP, NUP160, SRSF5, AKAP10, ADAM32, TRIM66, TMEM258, ARHGEF2, TSGA13, DTNBP1, CS, DNAI3, TESK2, LPGAT1, BBIP1, PRDX1, MCM7, OXR1

Column: Table1.XLSX-DGE_Early-RoundStds-Genes
Caption: Click here for additional data file
Genes (1043): DGAT2, RNF32, NDRG3, ROGDI, GSTM5, GLIPR1L1, HSDL2, SKP1, CFAP97D1, VCF1, CSNK1G2, PPP1R36, H2AL3, MUL1, SOFU1, DTNB, GHITM, DAD1, ARPC2, FRAT1, COL22A1, COX8C, CHCHD3, LRRCC1, IFT140, HSP90AB1, ANKEF1, DNAJB2, TMEM258, SAXO2, PAQR5, CIMAP1C, RPS3, UBQLNL, OTUD4, SEC61A1, NUP62, RAB3IP, SPMIP10, ANKRD36, HNRNPU, SPEM2, PRM2, PHACTR1, MAP2, SAXO5, SIN3B, CST3, CDRT4, IZUMO4, TLCD4, MIPEP, KIF2C, CSNK2A2IP, NCBP1, EYA4, CTSB, TASP1, TMEM53, NOL4, SYPL1, USP25, SIRT2, FAM229A, UBL4B, HSPA4, DNAL4, PFN3, PRR30, ATP5IF1, BBS5, ERGIC3, HINT1, DAZAP2, GGN, DNAJC5B, CYP11A1, PRM1, BTG1, FYB1, TBC1D21, FAM217A, ATP5MC3, PIAS1, RAB11A, ARIH1, RPS9, SMG9, USP7, CCNK, DYNLRB2, GRAMD1B, RAN, TRIM24, CCDC124, STRAP, LMBR1L, CHIC2, NRM, UBE2F, SELENOP, GRTP1, SGF29, AZIN2, FKBPL, RIOK3, DNAJC21, NUB1, UQCR10, SF3B4, CFAP43, RCC1, USP15, MMADHC, FEM1C, GARIN1A, SCAMP2, EIF5A, STARD10, LARP1, UQCRQ, DCUN1D1, TNS1, NSUN4, ATP6V1E2, IGF2BP3, ARHGEF2, SPATA18, CALM2, SERP1, IP6K1, AARD, EIF4G2, MPI, CLU, HSPB9, DNAJA1, EIF4E2, MAEA, ZBBX, SAXO4, DGKA, HDGF, PDIA6, TESK1, CYSTM1, HERPUD1, IRGC, ABHD4, AK8, FUCA1, SELENOK, LRRC8B, TEX22, MRPL55, ME1, NABP1, EIF1B, METAP2, OSBP, CORO2A, LARP1B, NAT9, ITM2B, KNSTRN, CEP128, FOXJ1, CIMAP2, MBD3, ASB1, TMSB10, GTF2A2, SLC25A3, KPNA4, GARIN3, GLT8D1, CPEB3, SEM1, MORN2, SPAG6, TCP1, SYCE3, GSTM1, IPO5, DNAJA4, SH3KBP1, ACSBG1, IPO4, DYRK1B, TOLLIP, NUP50, RABEPK, MBD3L1, RFC2, ABHD8, NUP98, GTSF1L, GSTM2, TEX46, OSGIN1, TEX35, EEF2, TMCO2, ERICH3, MEX3D, DPYSL3, NT5C1B, ACOT7, SPEM1, TMBIM6, TTLL10, PRPS1L1, PCF11, MRPL51, OSBP2, PDZK1, ABHD14A, RFFL, COX5A, RBMS1, BRAP, SLFNL1, NDUFA2, FBXO24, NPM1, NEMP2, MRPL39, TPPP2, ITSN2, CCT2, BAG1, CGNL1, SPATA21, TLK2, GAPDHS, FTH1, GTF2F1, SPATA9, MS4A14, AQP7, GPS2, DNAJB9, DAZAP1, SLC22A16, WNT3, PPP2R2D, KCMF1, NAA60, NSUN7, LDHB, XRRA1, BSPRY, POLD3, ATP5PO, DCAF7, H1-7, AGPAT2, HMGCS2, CRIPT, SPATA45, RP9, BRD2, TLE5, SLC25A33, PRSS58, UBE2K, PLEC, IZUMO2, DEDD, VHL, MKRN1, TXNDC2, UBXN6, STPG3, GALNT3, ACTRT3, FXYD6, CFAP210, ACTR10, OVOL2, APOE, PDZK1IP1, FAM216A, LRRC34, RNF44, IPO13, PPM1A, HSPA9, SYNGR4, ACTR1A, TSSK4, ARL2BP, RNF181, FBXW10, PCBP2, BPNT2, EHMT2, SEPHS2, UBQLN3, RSPH9, GPAT4, SELENOF, CLPB, PHLPP1, HMOX2, TEKT2, HSP90B1, HYCC1, CBY3, NKIRAS2, CEP350, RPS19, AVEN, ATOSB, AQP11, STT3B, AAMP, ACBD6, MKRN2, C1QTNF4, EFCAB6, FAM187B, TMEM247, HSPA5, RBM28, DTYMK, LRWD1, FXR1, TSSK6, ELOC, ABHD17A, DNAJB8, TEX2, THOP1, PPP3R2, PRSS51, RABAC1, AKAP12, FDX1, GSG1, PRDX5, NAA38, POM121L12, CDC42SE1, TTLL13, ZFAND4, CFAP263, ZPBP2, BOD1, GKAP1, ATP5F1A, ST6GALNAC2, CENPN, ODF1, UPF3A, SUGT1, ZNF496, LRRC28, CCDC89, PDPK1, COIL, LAMP1, CABYR, TMSB15A, ADCY10, ODC1, TBP, RACK1, TENT5C, ERP29, KIF9, FABP9, NDUFA6, EFCAB9, TDRD7, TEKT4, ATP1B3, MRPL54, EIF3B, TTLL9, CAP2, IQCF6, MRFAP1, GSK3B, ACTL7A, NDUFB8, CCNA1, EDF1, EXOSC5, PCMT1, TULP2, DNAAF1, TUBA8, CAPNS1, LY6K, COPS4, UBP1, TEX47, RPL4, ZNHIT1, ADIPOR1, UBE2J1, CLINT1, SPATA20, LIPE, DNAJC4, DNAAF3, RPS14, TMEM120A, RNF126, RTCA, MTFR1, CEP170, PSME3, PLEKHO2, PEBP1, BZW1, LYAR, SLC25A37, CD81, ADAM32, HERPUD2, TMCO5A, CCDC183, AKTIP, TMSB4X, LYZL4, FNDC8, NME8, CNBD2, TEKT1, NELFE, UBR4, CFAP97, ACRV1, SCP2D1, LARP7, NAPA, AGFG1, BCL2L14, CABS1, SNX1, SEC14L1, GDE1, CCSAP, CDK16, ASNSD1, FAM3D, ODF2, PAIP2, SKP2, KATNB1, CCDC150, CCT6B, ATXN7L3B, ANAPC13, MTX1, LNPK, DIABLO, OXR1, MAP2K2, ALDH1A1, RAI14, TMF1, FAM229B, GARIN5A, SPACA7, PHKG2, GMFB, GIT1, ANKRD13A, SUFU, ITGAE, ZFTRAF1, TOMM70, PSMD4, DGCR2, GLRX2, IRAK1BP1, POC1B, TEX44, CRIP2, COX6A1, GPD2, GID4, UQCC2, NFKBIB, GPR160, MS4A13, PSIP1, RPS21, ROPN1, UBXN1, ANKRD42, PSMB4, DHRS1, RIMKLB, RGS22, PGAP6, PSEN1, DDT, RSPH1, ILRUN, EFHD1, DPEP3, NDFIP1, RUNDC3A, TEX26, SPCS2, SELENOS, COPS5, FKBP4, NBR1, YJEFN3, MIF4GD, TEX36, SLC71A1, EIF3E, PGAM2, UBA1, PLA2G6, CCDC50, LETM2, SCLT1, MRPL47, FZR1, GOLPH3, TTC24, CALM1, RPL41, CALR, HSBP1, OTUB2, CATSPERT, SPATA1, TMC5, SVBP, AGTPBP1, CCDC187, SPATC1, DCUN1D3, NIT1, NR1I4, SACK1E, AMN1, PRDX6, ACYP1, CEP112, SOD1, GALNTL5, MICAL2, DPH3, ZDBF2, NKAPL, SLC2A3, ARPC5L, SYCE2, IDH3B, PGRMC1, MEA1, SLTM, RAB28, CREB3L4, DPY30, TBC1D20, SPA17, APOC1, ATOH8, EFHC1, CYP17A1, CCDC70, AIF1, LEMD1, CCT5, MED10, LRP2BP, NRDC, AARS2, PRSS55, MLLT11, CCDC91, MSL1, UBB, PRM3, DYNLT2B, CIAPIN1, RBL2, CLMN, ASNS, PLCZ1, TRIM28, LYZL1, BPIFA3, NME5, SPATA31F3, CCIN, ASRGL1, RNF187, PRSS54, DNALI1, ACTB, LUZP1, VPS26A, CNBP, TIMP2, ELL2, NUDT18, SPACA3, CETN1, NUPR2, GRINA, CEP41, SDC2, DNAAF19, TTC39A, MED9, SCCPDH, SSX2IP, FBXW5, ASB9, RHNO1, NUP153, EP400, LRRC56, NDUFAF2, GABARAP, WDR26, LIMK2, ACE, LMNB2, TPGS2, ADAD1, OAZ3, ZPBP, GNB2, NEMP1, UCHL3, SCRIB, TIMM8B, IZUMO3, SPPL2C, EFCAB10, TMEM176B, AKAP4, GPBP1, TXNRD3, ATXN2L, YWHAE, ARPC1A, RPLP1, DZIP1, TSC22D1, LELP1, NDUFS6, PFN2, POLDIP2, WBP11, DYRK3, TEKTL1, ZFP37, NDUFB10, FABP12, PXK, TSSK3, ARF4, CEP57, TEX55, VDAC2, SHCBP1L, PDK3, CDV3, DCAF5, PPP2R2B, DYNLT5, VSIG1, GARIN1B, LRRC46, PSMD12, PACRG, ZFAND3, ATP5F1B, KPNA6, NSMCE1, TPST1, ALKBH3, AKAP3, PNPLA2, EIF3G, SSH2, BPGM, GSTO2, EQTN, FAM81B, STKLD1, ZMYND15, PDXDC1, TEX29, MANF, CCDC54, RNF139, MATR3, AGT, POLB, SMCP, PRKCD, EPB41L3, SH3RF2, SYMPK, PARK7, INTS10, SLC35A5, SPMAP2, ACSBG2, SCAND1, CSTL1, FAM220A, RETREG1, CHCHD2, CRISP2, SYCE1, COMT, ACSL1, SPATA4, UBE2R2, IDE, TBATA, CCDC30, MYCBPAP, HOOK1, ARMH2, RSBN1, LRRC74A, NOL4L, SMIM24, EEF1G, PSMB6, DCAF12, MORN4, TSNAXIP1, SPATA32, PTPDC1, PENK, LYPD4, RHBDD3, KCTD16, UBC, IQCF3, STK35, SLC3A2, ATP5MF, NECTIN2, SURF4, SPATA17, NRAS, ASAP1, ASB17, FSCN3, STK33, HMGB4, FABP3, SLC22A14, B2M, ANAPC11, RPL10L, CCT4, RTRAF, HK1, CCDC169, N4BP2L2, RALGPS2, COMP, PSMC3, LY6G6C, LYPLA1, FADS1, PSMA6, LRRC18, CBY2, PPM1D, RNF138, GSN, ISG20, PEX13, RDH11, SH3GLB1, PRKAR1A, SAYSD1, PLAAT1, PBX4, CCDC60, MFSD11, GNPAT, PXT1, PTDSS2, LRRC1, YPEL1, FAM221B, OCEL1, TULP4, TRIM37, UBA52, M1AP, MROH2B, RFX2, OSBPL9, CDC14B, MESP1, UBE3B, NFATC2IP, CHL1, UBE2M, MT-ND5, DRAP1, ALDOA, MT-ND1, LPIN1, AREL1, NOP9, UBL3, PPP4R1, AGPAT1, CCDC63, MT-ND4, FNDC11, SPMAP2L, HDLBP, FANK1, PRKCQ, PAFAH1B1, SPCS1, PRSS37, TM9SF2, PCBP3, SERINC3, POLR1D, USP1, AGPAT3, ENAH, DRC2, VPS4A, CDK5RAP3, NOP14, ERGIC2, TUBA1A, HSF5, GORASP2, TRAFD1, TTC21A, CDS1, IQUB, ATP8B3, PPP4C, PKIB, ATOX1, TTC7A, TMOD2, AK1, SEC23A, ATL3, IFT172, FNTA, HABP4, SEC23IP, BSDC1, SNX3, LRRC51, BAG5, ART3, ZFYVE1, COMMD1, COPS7A, AZI2, ISG20L2, SRPRB, IGFBP7, KIF2B, AP1M1, TSSK2, MNS1, FAM110A, LRRC63, COX4I1, HYLS1, FBXO39, ATP9B, SPARC, SLC16A7, CCSER2, KLHL10, TLE3, TDRD6, KATNAL1, MBD2, UBL5, WDR48, RNF133, CCDC185, XPO6, AP2B1, CHCHD10, POLR2I, CRLS1, CRAT, CARHSP1, CCER1, SAMD4A, ANKRD7, FASTK, LYZL6, SUDS3, PI4K2B, PDE1C, SGMS1, FHL5, GM2A, ANKRD61, COX7A2, ALDH1B1, CFL1, TCP11, PLAAT5, DCAF6, HIPK1, CLGN, PMFBP1, NDUFB9, BSG, BCAS2, SPATA19, CIMIP4, SLC9B1, TMBIM4, PMPCB, FMN1, EIF4E, ATP1A4, COX6B2, TEX13A, PROCA1, MPRIP, HADHA, SBDS, CFAP184, HSPA2, ALDH2, EFHD2, ODAD4, RBM4B, SPACA1, MT-ND2, EEF1D, PWWP3A, CETN3, SPMIP8, FDFT1, CEP126, EIF4G1, TNP1, MICOS13, LMNTD2, MAK, RIIAD1, TCFL5, G6PC3, CENPV, RPS15, PIGQ, LRRC43, PSMF1, PLB1, PMIS2, RPL32, PTGDS, CCDC27, PRDX4, BRDT, LRRC41, PABPC1, DDA1, CLBA1, CDKN1C, FAM76A, SLC2A5, DCN, CCNI, NUP35, EPHX1, MFAP3L, TBCB, CTAG2, GAMT, AKIRIN1, YPEL5, NME6, FADS2, SPATA3, CDC14A, TRAM1, WDR62, ARMC3, GNAS, CFAP53, GDI2, TEX48, LCN2, MICAL3, DNAJB4, CCNB2, DCTN2, EFCAB3, TFAM, PCYT1A, DDI1, CSNK2B, CALR3, PSMB1, VCAM1, RPL8, UBE2W, RAB22A, BANF2, PPM1B, SORD, SPACA4, HOXA4, TM2D2, DLGAP4, PEX3, LPP, CEP295NL, REEP6, UBXN10, SMIM14, LRRIQ3, TOR1AIP1, FKBP1A, TLN2, RPL37, SRP14, KCTD19, SPZ1, LRRC57, SRPK2

Column: Table1.XLSX-DGE_Mid-RoundStds-Genes
Caption: Click here for additional data file
Genes (965): GGN, RPL32, SPATA1, APOE, STARD10, CCDC33, MED25, FAM229A, PABPN1, CTBP2, PARK7, RANGAP1, MICOS10, CALM1, PCMT1, CALR, MIPEP, RPL22, TSACC, CAPNS1, FBXW10, UBE2J1, NRGN, CSNK1D, GSTT4, ATP5PO, RMDN2, SAMD4B, RNF181, PRKAG2, FAM20A, DCUN1D1, SPATA21, OTUD3, DDA1, SRRD, RAB3IL1, PFKFB3, HNRNPAB, ITSN2, RNF32, EVA1C, AGPAT2, SMARCC2, RTCA, PRSS58, STPG4, RPL13, BSG, ATP5IF1, PGAP6, MAD2L2, STAP2, SPMIP9, PTGDS, HINT1, IPO13, DNAJC5B, NAT9, HMGCS2, PFN4, ZSCAN12, MTX1, SORT1, RGSL1, SLC30A4, CYP17A1, CBY2, SCARB1, LYAR, BAZ1A, DRAP1, HEMGN, TSSK4, BCL2L14, CENPV, CEP350, GARIN5A, PLA2G2C, EIF4G2, CDC34, DMRTB1, IQCN, MAPK1IP1L, CFAP206, UPF3A, SMIM24, SPATA32, METAP2, MROH2B, DNAAF19, TGFBI, TMEM248, RAB3IP, CCDC57, TSC22D1, PPP3R2, TBPL1, CRIPT, FEM1C, FKBP1A, SCP2D1, MED10, PENK, SPATA20, FAM187B, PTPMT1, SEC61A1, SOCS7, TSSK2, PLEKHO2, PUDP, IPO4, ENKUR, SYNJ2BP, PGAM2, R3HDM1, GTSF1, CCDC28A, IQGAP1, FTO, CTAG2, POLB, TOB1, KLHL10, SIRAL2, ITM2B, DNAJB6, ALKBH3, NDUFB9, SPATC1L, PJA1, YOD1, GK2, PCBP2, AP3D1, SPATA24, CRISP2, TRIM28, SCLT1, CLPB, FSCN3, KLC3, MAGI1, FOXO3, GSG1, VWA3B, TMEM247, TEX26, TMEM89, RPL8, DNAJC9, UBB, BBS5, JMJD6, FAM221B, EHMT2, AXDND1, POLE3, FBP1, CIMIP2A, FABP12, DNAJB14, TTC23, PLEKHO1, POFUT2, NDUFB10, RIOK3, NAA60, AGBL5, RBM28, TM9SF2, CCDC93, COX6A1, UQCC2, FKBPL, CYSTM1, PACRG, COX8C, VWA3A, GPANK1, LYRM7, SMIM23, ATOH8, IZUMO2, PMPCA, LGALS1, CHCHD10, PDPK1, OSBPL10, ALLC, BPIFA3, RHBDD1, BZW1, POLR1D, CUL5, APP, IP6K1, CPTP, MBD3L1, PAQR5, RPS15A, GPRC5B, GARIN5B, HNRNPU, MFF, TSLIG3C, DYNLT5, GM2A, PIGA, GSTM2, PRMT7, RDH11, CCDC50, NDUFV3, SELENOW, TEX55, RPS21, CCDC181, PATJ, AKAP4, ISYNA1, TOMM22, CCDC92, WNT3, CEBPG, AARD, CHMP2A, PAFAH1B1, ACTR1A, SPEM1, CSNK2A2IP, BRSK2, DUSP18, NUP88, GPR62, COPS9, BSCL2, TTLL10, RASA3, ASB17, RPL37, SUCLA2, RABAC1, DYRK1B, CCDC15, TENT5C, TEX52, MTFR1, CCDC183, GSN, CPXM1, RAD23B, DGCR6, PAFAH1B2, CAMK4, CST8, HSPB9, CYTH2, BANF2, CLK4, KANSL1, FAM193A, RAN, SIAH2, HSPA2, LDHB, COPS7A, METTL26, UPK3BL1, EEF1A1, WDR31, DYNLL2, LELP1, FBXO39, TMCO5A, GGNBP2, ATG7, TMEFF1, PACS2, SDC2, SH3RF2, MKRN1, RNPEPL1, PGAP2, DAD1, CIMAP2, WDR89, ACTRT2, BRI3BP, SWI5, IQCF1, GARIN2, WWP2, ADIPOR1, SORBS3, LARP1B, VCF1, GLB1L3, RPS28, SCFD2, UBR7, PHC1, KBTBD11, TMEM64, LIAS, ACSBG2, BCL2L11, LYZL1, ODF2, ARPC2, SMCP, GLRX2, GARIN1A, FKBP4, CD164, POLDIP2, PSMC3, TEKT2, PKIB, SYCE2, RCOR3, SVIP, LGALS8, PICALM, LCN2, SPANXN4, FAM227A, TCEAL1, CFAP126, ZSWIM7, AKNA, USP50, DPEP3, BTG1, NKX2-6, RPSA, BCO1, ATXN10, MRPL54, RD3, ARMC12, ASB9, SPATA3, CDCA2, RPLP2, RANBP1, NDUFAF3, ASB12, MS4A5, DNAH8, TFAM, CHL1, CD96, HMOX2, SLC66A2, ATP6V1F, SERTAD2, FAM170B, DNAJC7, DGKH, AUP1, CHMP5, DPYSL5, CEP43, AHCYL2, MCU, ZDHHC5, EIF1, GDE1, TSC22D4, TEX30, CSNK1A1, SAMD4A, CDRT4, PPP4C, PABPC1, LRRFIP2, AKTIP, CCT3, CDC14B, MS4A14, IQCF5, TOR1AIP1, CABS1, CFAP119, EPHX1, FBXO44, RCC1, CEP57L1, MT-ND4, RNF24, GDPD1, RNF138, TCEA2, TOMM70, ACTL7A, H2AP, PMIS2, CEP295NL, CBL, AK8, FRAT1, TASP1, SH3KBP1, ANAPC11, TNFAIP2, PTTG1IP, RPS15, SPMIP8, H3-3B, ST3GAL6, FGF14, RPS9, PSEN1, PROCA1, TXNDC8, PPP2R5A, NDUFS6, ARF4, RPL39L, UBXN10, TMSB4X, ACTN4, DCUN1D3, ATP5MF, TBC1D14, BEST1, PCYT1A, EIF2S1, CHN2, PCSK4, NR4A1, HMGB4, SPATA25, NPM3, ACBD6, KIF2B, FIS1, AGT, LPP, SPATA31F3, ISG20L2, SRGAP1, DDX25, UBE2G2, RPS10, UQCRC1, GPAT4, DYNLT3, CPEB3, CEP85L, BAG5, JUND, ASB1, NECTIN4, MEX3B, GARIN4, SLC39A13, MED28, TIMP2, SLAIN2, UBE2D3, TMEM267, TEX46, TLE3, LRRC18, TNP1, TMSB10, LUZP1, CUX1, ZPR1, KATNAL1, TMCO2, SRPK1, PDAP1, CDYL, TBC1D21, EIF1AX, CARHSP1, MEIG1, MLLT11, PDK2, UCK2, SH3GLB1, RBM4B, ACRBP, OSBPL1A, FABP9, VPS4A, CHMP3, AZIN2, ABHD2, RNF148, DUSP4, ITGAE, DCN, TSPAN6, WDTC1, SCCPDH, EIF3B, ERC1, EID3, DNAJA3, MORN3, COPS2, CCT6B, CCDC54, CCDC188, ERGIC3, RSBN1, EFCAB6, CFAP36, RBMXL2, RTN3, YPEL1, PPP1R10, G6PC3, OTUD1, DDX1, PTDSS2, TUBA4A, RNF38, RUNDC3A, PRDX4, LRRC1, ZFAND6, LIN7A, RFFL, MEX3D, ATP5F1C, ADCY10, MYCBPAP, LAMP1, DNAJB7, CEP164, STK11, LDHAL6B, CSTL1, HOOK1, LANCL1, CLMN, MFAP3L, ARL2BP, COPS5, WBP2NL, IZUMO3, SNRPD2, METTL9, EIF3H, PPP2R5C, RPLP1, CNBP, JAZF1, TINF2, TRAM1, TAX1BP1, SPATA19, CAPZA3, GSTCD, TMIGD3, TMBIM6, IFT57, TMC5, PTOV1, BTBD9, CCDC169, ZFAND3, WDFY1, RNASEH2A, ATP5MC1, RPS19, EIF3F, ALDH3B2, SLFNL1, UBAP2, TESK1, MMADHC, PRKCD, FHL5, MAEL, PRPS1L1, ISG20, USP15, TLE5, FUCA1, MICAL3, GKAP1, NOXRED1, NUP35, GTF2A1L, HDLBP, ATP9B, NRAS, CLPX, SUSD3, OTUB2, H1-10, RPS3, PABIR3, ALDOA, RNF19A, GPD2, COA8, DTNB, EFHD2, RTRAF, APOH, CHD5, RNF133, TEX48, DCTN2, GSK3B, LNPK, RPS5, GRAMD2A, TUBB4B, HSP90AB1, NDUFA8, SUSD6, CCT7, STPG3, FABP3, ZBBX, TTLL6, ANKRD40, COMMD3, CCSER2, PRSS54, CALR3, EIF4E, CUL3, NTM, MSL1, LDHA, SPINK2, FEM1B, UQCC1, GXYLT1, TCP11, ODF1, SNX3, SPPL2C, TMEM191C, RNF4, NR1I4, TSSK6, LAPTM4A, DDX4, RABIF, SERF1A, PLEC, FAM110A, LRRC27, PRDX6, LRRC43, CDCA3, CIMAP1B, RBM25, ACOT7, ST6GALNAC2, VHL, CCNK, OSGIN1, YBX2, TMEM147, FTH1, ROPN1, PRM3, PHF7, GDI2, MICAL2, ZDBF2, UBE2R2, TRIM45, MAN1A2, CHMP1B, USP2, PDCL2, FADS2, UBXN1, FHDC1, ACSL5, ASRGL1, UBQLNL, SKP2, SPACA9, TRIP12, TNKS, RHNO1, FAM178B, CCSAP, BAG6, BTBD16, ODF4, DNALI1, ELL2, STAT4, CCDC198, EIF3L, GARIN1B, FNTA, TOLLIP, LRRC46, PSMA6, ING1, COQ10B, ZFAND4, PMFBP1, MAPK6, CHCHD3, MICOS13, MTCH2, MAP2, SACK1E, SATL1, EIF4A2, SRXN1, MORN4, DESI1, DNAJB4, LYPLA1, ALDH2, SAXO4, H1-7, CHID1, IQCF3, LKAAEAR1, STK35, SRPRB, SLC25A3, CCDC157, MPC2, SPESP1, DUSP3, FMN1, LRRC63, LY6K, AZI2, TTC24, PKIG, R3HCC1, FAM220A, ULK4, SPATA33, IGF2BP3, HASPIN, GSTM1, SPMAP2L, CIMAP3, RIMBP3, MAP7, PDZK1IP1, CEP83, CST3, EEF2, IFT22, TMEM53, CEP128, FAM50B, MAP2K7, SORD, ABHD5, GLUL, ADIG, NACA, TMEM151A, PSMF1, SPCS1, RSPH1, EEF1G, ABHD16B, NDFIP1, PRSS55, SERP1, TRIM54, SPAG17, GALNTL5, SPARC, EHBP1L1, PDXDC1, CFAP57, EIF5, CCT5, MT-ND1, ACE, DYDC2, ATP5MJ, NDUFB7, SSMEM1, NDUFV2, ZRANB1, TRAPPC2L, UBE2M, TBATA, TNP2, SOX5, UBA1, MCM7, ANKRD54, TSSK3, LYPD4, ACYP1, DPYSL3, UBAP2L, CLU, OCIAD1, HSPH1, RPL10L, STK39, WDR48, RABEPK, SELENOV, PHACTR1, IQCM, ABHD4, SERINC3, SH2B3, DGKA, NDUFA7, TMOD4, SEC14L1, AGPAT3, TEX22, KCTD16, PRM1, FASTK, NSMCE1, SPATC1, SUDS3, OXR1, DSCAML1, AQP7, BRPF3, BTBD1, ALDH1A1, NQO2, MAK, IGFBP7, GORASP2, ACSBG1, CYLC1, TMEM120A, NDRG3, ACTRT1, CDKL3, VPS26A, GSDMD, SYCE3, DNAAF3, CCDC91, INSIG1, TMEM60, ERGIC1, KPNA6, LPCAT3, DDX5, CCDC70, CYLC2, PFN2, AKAP3, PRM2, AIF1, COX4I1, YBX3, SAXO1, UBC, ERO1B, EIF3C, LRRC51, HAUS4, POMT1, ASNS, RPS24, RPS26, PHYHIPL, TEX50, CCDC124, NASP, IZUMO1, YWHAE, PTP4A2, RNF151, FANK1, ZNHIT1, LMNTD1, RPL4, PLB1, CBY3, IFT172, ATL3, CDV3, SIN3B, SPATA4, TTLL13, ADAM2, RPS14, GARIN3, TXNDC2, FBXW5, EIF4B, RNF41, SPCS2, BABAM1, ENKD1, CAPRIN1, MRRF, FAM53C, LY6G6C, CEP170, SQOR, CACUL1, FAM76A, MICALL1, CDC50A, MT-ND2, OXCT1, CHCHD2, TPPP2, HSPA4L, HSBP1, NPHP1, EFCAB10, OCEL1, CTSL, SMIM14, USP25, CEP112, EFCAB3, GRK4, SRPK2, ZFP91, FDFT1, COMT, SPZ1, TPRG1L, CCIN, NDUFA12, TMEM269, COX5A, MEA1, DNAJC18, UBE2B, SPAG6, AARS2, FAM229B, SLC25A33, CDKN1C, EFHD1, ATP6V1C1, DNAAF1, TLN2, CALM3, CHPT1, PRR22, DPH3, RFX3, KCNIP2, SPEM2, RIIAD1, DNAJB9, PRKAR1A, TUBG1, SPAG4, LPIN1
